Paper: PMC3973340
Source: Rummagene, which extracts columns of genes from supplementary tables. Genes are given as human symbols even where the study used another organism, and not in the table's order.

Column: gkt1388.nxml--gene
Caption: splicing map to genes that function in cytoskeletal organization, cell division and chromatin function (**Table 2**)  Alternative splicing switches that alter coding domainsEPB41EPB49NDEL1NEK1NUMA1BIRC5MARK2MTMR3CARM1NFE2L1H2AFYMEF2DPICALMBNIP2USO1HPS1LGALS9
Genes (17): NEK1 MACROH2A1 HPS1 BNIP2 MEF2D DMTN PICALM NDEL1 NFE2L1 BIRC5 MARK2 EPB41 USO1 LGALS9 MTMR3 NUMA1 CARM1
